Gene lists read by software from the paper's tables and supplementary files (Rummagene). Names were converted to human gene symbols, whatever the organism studied; row order is not kept.

Genes (13): ANK3, ATP2B2, CACNA1A, EIF2B5, ERBB4, GRIK2, INPP4B, MAGI2, NOS1AP, NRXN1, PDE4D, PPP1R1B, ZBTB20
Column: mjy071_supporting_information_final_mjy071.docx-2-Gene
Caption: heathy controls who were all matched with age, gender, and years of education (see **Supplementary Table S1**)  Click here for additional data file

Genes (11): ANK3, ATP2B2, FGF1, GFRA2, INPP4B, OPCML, PPP1R1B, PSAP, SLIT3, ZBTB20, ZNF365
Column: mjy071_supporting_information_final_mjy071.docx-4-Associated_Gene
Caption: heathy controls who were all matched with age, gender, and years of education (see **Supplementary Table S1**)  Click here for additional data file

Paper: PMC6788727
